Paper: PMC9663470
Source: Rummagene, which extracts columns of genes from supplementary tables. Genes are given as human symbols even where the study used another organism, and not in the table's order.

Column: fphar-13-1035510.nxml--Name_of_GLUT_isoform
Caption: display essential dependency on glucose, they are reported to overexpress various isoforms of GLUTs (**Table 1**)  Cancer genome-based representative distribution of GLUTs in various cancer cellsGLUT1GLUT2GLUT3GLUT4GLUT5GLUT6GLUT7GLUT8GLUT9GLUT10GLUT11GLUT12
Genes (9): SLC2A1, SLC2A3, SLC2A4, SLC2A7, SLC2A5, SLC2A11, SLC2A2, SLC2A12, SLC2A6
